Paper: PMC11788561
Gene lists read by software from the paper's tables and supplementary files (Rummagene). Names were converted to human gene symbols, whatever the organism studied; row order is not kept.

Column: jbmrplus-10-24-0230_supp_table_1_ziae179.docx-0-Target
Genes (5): POLR2A CTSK MMP9 TNFRSF11A NFATC1
